Paper: PMC7314801
Gene lists read by software from the paper's tables and supplementary files (Rummagene). Names were converted to human gene symbols, whatever the organism studied; row order is not kept.

Column: 41598_2020_Article_66951.nxml--Unnamed_11
Caption: analyzed cell types. Almost all of the correlations were found to be related to re9**2**  Summary of TWAS with the susceptibility genes for CD in Japanese patients (non-HLA genes)Z-ScoreTNFSF15ERV3-1ZNF713APOBEC3ANPIPB9WDR31RAP1AIGLV3-29
Genes (20): GGTLC2 TNFSF15 SULF1 HUNK SERPINB6 VSTM2B STAU1 PIK3R1 BRF1 GABRA5 TSHZ2 IL23R PLA2G2D TRPM3 GSAP ZNF365 IL12B RAP1A SYVN1 TMEM106B

Column: 41598_2020_Article_66951.nxml--Gene
Genes (7): TNFSF15 APOBEC3A ZNF713 RAP1A ERV3-1 WDR31 NPIPB9
